Paper: PMC7211180
Gene lists read by software from the paper's tables and supplementary files (Rummagene). Names were converted to human gene symbols, whatever the organism studied; row order is not kept.

Column: ijbsv16p1888.nxml--Genes
Caption: Table **1**  Primers sequencesTNFSF11TNFRSF11BCTSKACP5CATNQO1HMOX1ACTB
Genes (8): ACP5, ACTB, CAT, CTSK, HMOX1, NQO1, TNFRSF11B, TNFSF11
